Paper: PMC11436316
Gene lists read by software from the paper's tables and supplementary files (Rummagene). Names were converted to human gene symbols, whatever the organism studied; row order is not kept.

Column: JCMM-28-e70078.nxml-TABLE_1-Gene
Genes (5): ENPP4 FGR FIRRM LAS1L NFYA
